Paper: PMC9904463
Source: Rummagene, which extracts columns of genes from supplementary tables. Genes are given as human symbols even where the study used another organism, and not in the table's order.

Column: pone.0280515.s001.docx-0-Gene_Symbol
Caption: Transcriptional gene expression profile demonstrated 98 differentially expressed genes, 79 over-expressed and 19 under-expressed, (**S1 Table**)  Differentially expressed genes (79 over-expressed and 19 under-expressed) in relapsing-remitting multiple sclerosis patients of Iraqi vs. northern European origin.(DOCX)  Click here for additional data file
Genes (84): ABAT, ABCC8, AFG3L2, ARHGAP22, BCAT2, BEGAIN, CALCA, CAMKK2, CDC16, CEP192, CEP57, CEP70, CLASP2, CRP, DDC, DLG1, DPY19L4, DYRK1A, EAPP, EPM2A, ESRRB, FADS2, GFPT2, GLRA1, HEPH, HPGD, IDUA, IL33R, IREB2, IRGC, KCNG2, KDM4D, KIAA0586, KLHDC10, KLHDC4, KRIT1, KRT81, LAMA2, LAMB4, LDLRAD4, LSM2, MARK1, MCAM, MCF2L2, MIPEP, MXI1, NAA35, NCAM2, NEU3, OLFM1, OPCML, PASK, PCDHB1, PIKFYVE, PIN4, POU3F1, PPP1R12A, PREPL, RALGPS1, RBPMS, REV1, RHBDL1, RIMS1, SCARA3, SENP3, SLC16A1, SPAG8, SURF1, TIAL1, TMEM187, TPI1, TRIM24, TRIM33, TRIT1, TRPC1, TTLL5, TUBGCP3, UPF3A, UPK3B, WHRN, WRN, YTHDC2, YY1, ZNF451
